Paper: PMC10343094
Source: Rummagene, which extracts columns of genes from supplementary tables. Genes are given as human symbols even where the study used another organism, and not in the table's order.

Column: pgen.1010801.s003.xlsx-Sheet1-Unnamed_1
Caption: on a change-point analysis (estimated change-points: 14.6, 48.1 and 53.6 Mb) (Figs 2A and **S3**)  List of putative gametologous genes and their coordinates along the SLR Z-scaffolds and W-linked scaffolds.(XLSX)  Click here for additional data file
Genes (33): PLIN2 HOOK3 IDNK CARNMT1 HNRNPK VPS13A UBQLN1 DAPK1 OSTF1 ISCA1 FBP1 RNF38 KCMF1 QNG1 ZNF462 THAP1 CDC37L1 TUT7 FRMD3 GKAP1 DCAF10 RIC1 KIAA1958 NCBP1 UHRF2 KIF27 RASEF TLE4 GOLM1 SLC24A2 TXN NFIB PRXL2C
